Paper: PMC3520091
Source: Rummagene, which extracts columns of genes from supplementary tables. Genes are given as human symbols even where the study used another organism, and not in the table's order.

Column: v1.xml-Table_2-Unnamed_0
Genes (8): CCL2 IL10 IL13 IL2 IL4 IL5 IL6 IL7
